Gene lists read by software from the paper's tables and supplementary files (Rummagene). Names were converted to human gene symbols, whatever the organism studied; row order is not kept.

Genes (2467): TSPAN3, TAX1BP1, H1-0, RTF2, ZNF281, POLR3E, NFIC, USP7, TUBG1, TOMM20, MAD2L2, MAP3K20, SINHCAF, OGFRL1, ASCC3, SCP2, TRIR, AP1S2, HAPSTR1, G6PC3, SNX9, TIPIN, RNASEH2C, PTMS, HSPA14, MON2, ACADM, TMX2, SF3B6, RXRA, NUCLEOLIN, COPS5, KPNA6, PODXL, TEX10, AIMP1, UBE4A, FKBP4, SNAP47, RAB1B, TIMMDC1, CBX2, PHF5A, GSTA4, ENY2, DHX40, SLC25A15, SELENOH, TACC1, YDJC, AFDN, UQCC2, SLBP, SRP9, FAU, CAPN1, STAG2, PSMC3, RTN4, BRD2, STEAP3, JMJD4, ARL2BP, RRM1, MAN1A1, HIRIP3, STEEP1, PUS7, NLE1, UBE2Q1, DUS3L, DEGS1, SCOC, ZNF227, AGO1, MMGT1, ATP5MC2, TCEA2, MBTPS2, MARCKS, MED13, MRPL32, USP8, RBM38, DDX47, PALM2AKAP2, ALG13, SLC25A6, TMEM164, TIPRL, ZC3H15, MAP7D3, ULK3, IRF2BP2, RTF1, NDUFV3, EML1, SLC71A2, MASTL, MTPN, FAN1, VAMP7, RAB4A, KAT7, MATR3, HMG20A, SRSF4, ADSL, EARS2, BEX4, KAT6A, PTPRU, ZNHIT6, ARFGEF1, GPAA1, PRC1, PDLIM1, EIF1AX, CCT8, CMTM4, CDIP1, LRRC45, GPT2, GSE1, BTBD1, IGF2BP3, TMEM209, AKR1B1, MEA1, ATP6V0E2, RPL4, PIGK, MFF, SEPHS1, ZNF875, VRK1, UBR5, HEBP2, ARID4B, NPEPPS, HMCES, DNAJC3, KANSL3, LAMP2, FANCI, RBM28, CHMP3, GTF2A2, DCTN3, SON, BRD4, POLR1B, TUBB, UBQLN1, STOML2, EMP2, LYPLA1, NOM1, RNF34, APRT, RPL37A, DYM, RPS6KB2, MRPS10, PSMB3, HMMR, PHIP, EEF1G, TAF5L, XPO6, HOXB9, TAGLN2, NRBP1, DCPH1, SYNGR2, FOXRED2, MCM2, PRR14L, NUBP2, IMP3, DAD1, E4F1, DDB1, METTL13, CCNF, PDXDC1, INTS8, SLC44A1, RAB2A, RHOU, HMGXB4, PPP2R1B, MDM2, PCDH19, PRPS2, CAMTA1, GK, LBR, VKORC1, TBL1X, INTS2, KIF1B, RPL34, MAP2K7, MCUR1, METTL26, GGH, SARS1, LSM4, BCLAF1, DGCR6L, DHCR24, SLC7A5, RGP1, MMS19, RHNO1, NAXE, WWTR1, MRPL15, PUM1, TMEM263, COG4, SDHD, EEA1, METTL9, HIP1R, CEP104, AGO2, EXOSC9, ADD2, YIPF6, MSH6, MRFAP1L1, HSDL2, NAT10, MAP4K5, XPR1, GIGYF2, DDX55, ATP5MC1, MOV10, SKAP2, TIMM17A, SPIN1, ATP5ME, RANBP9, CUL4B, CPSF7, PTP4A2, TTC13, RPL13, ZNF395, NELFCD, RPL7L1, ZBED4, BCORL1, MAGED1, AK4, FHL1, NCOA5, MZT1, ALDH2, GSR, ABCD3, ANXA6, FUNDC2, SNRPA1, BANF1, GGA2, RBPJ, SIN3A, PYURF, SYNE2, MRE11, FABP5, NOP9, GLYR1, KIF3A, PLXNA2, ZNF121, SELENOS, COX6A1, GMFB, CYB5B, GTPBP4, CALM1, MIMS2, ARIH1, ADAM15, ICE2, TFDP1, POLR2D, AUTS2, HNRNPD, HSF1, ADIPOR1, COPG2, CDC42BPA, CSNK1G2, NF2, AAGAB, LARP7, ANKRD40, ESD, PSMD7, TMEM165, CKAP5, WIZ, LEMD2, INTS3, ARV1, FLII, SF3B2, METTL17, MRS2, AGTPBP1, FAF1, NSDHL, GPX4, SRSF1, FKBP5, RPL27A, CHSY1, CLPX, RO60, BPNT1, CPOX, MAN2C1, OGFOD1, NUDT21, EBPL, PRELID3B, SRGAP2, CSNK1E, TSG101, PLS3, LARP1, FADS1, RSU1, SEL1L, ARFGAP2, PPP3CA, RLIM, LONP2, NEBL, PATL1, CSNK2B, OBSL1, GCC2, AASS, ATP5MG, NFATC2IP, NOC4L, TPD52L2, CDR2, CDK5RAP2, SRCAP, NUCKS1, SLC38A2, PPP1R15B, MRPL19, SAFB, GTPBP6, EME2, GTF3C1, PPDPF, FGF13, G3BP1, SLC39A8, FEN1, CBX5, UBE2O, COX7B, PGK1, GNAI3, SENP6, GNL3L, VANGL1, PHKA1, UBXN4, SUCLA2, ARL6IP1, TRMT112, CPSF2, VEZF1, NDUFAF4, IFT57, EIF2A, LZIC, SESN2, SUGT1, GYG1, SNRPB2, MRPL12, GRPEL2, DCXR, DCAF7, CUL5, RRP12, NUDCD3, ADSS2, SLC25A1, SPON1, ANAPC15, PLXNB2, CTNND1, RMND5A, CEP170, MORC2, FDFT1, SSR1, NOMO1, ARNT, LUC7L, THOC2, PGAM1, DTD1, FGFR2, ZFAND5, IGF1R, CCT3, BAIAP2L1, LAP3, RABAC1, ZFP91, RBMX, FSAF1, RPL10, PHKB, TCERG1, HOOK1, ZNF746, PIGS, SNX3, FADS2, DDIT4, CCND2, MT-CO2, CYP51A1, PRCP, RNPEP, ZCRB1, LGMN, ZNF207, SRP68, TUBB2A, DGCR8, FSCN1, UBE2R2, SPCS2, DNAJC2, SSU72, RAC3, OAZ2, ACOT7, TSC22D3, RRAGA, ECI2, NOL11, RPUSD1, POLD3, C6orf120, PARP4, CHORDC1, INSR, GPSM1, AAAS, MRPL24, SLC2A4RG, TMEM33, IARS2, TOB2, ATP5MC3, RRN3, SLC25A5, SPDL1, ZMYM2, BRD3, KIF1A, PSMD1, ARHGAP17, NUP37, ATRAID, HS6ST2, KMT2C, BTG2, GMPS, SMAP1, IMMT, ZNF689, DMAP1, SRSF3, PPP1R8, LY6E, DCTN4, CLSPN, ALDH7A1, CNBP, INTS7, RAD54L, GINS1, SMARCB1, STAT5B, CBR1, SPTSSA, DPP3, LUC7L3, AP3S1, UPF3A, HDGFL3, SLC41A1, CDC42, HNRNPC, BCKDK, XBP1, PARP2, CDK13, LYAR, CLPP, CAPNS1, RPS21, MRPL16, IDH2, ZNF275, MAN1B1, SNRNP48, MRPL21, PSMC6, IDH3G, NFE2L2, RAB3GAP1, SP3, MRPS18B, NDUFA7, FOCAD, CAMK1, TAF3, FOXP4, NOL9, UBA6, RAD23A, AMZ2, FAR1, ATXN2L, ATG2B, RBM26, RNF40, RAP2C, MTCH2, E2F3, FTH1, NIPSNAP1, RRS1, TM9SF3, LRRC58, NIP7, PNP, HECTD1, SCML2, NOMO2, PHRF1, ITFG1, ALYREF, TRA2A, CAPN7, EIF3M, EIF4E, TTC4, CBX4, CAMKK2, JOSD1, ZFYVE9, USP47, CFL2, SELENOT, SNUPN, KIAA0930, ZMYM4, SMARCD2, NFKBIB, REV3L, RBM17, USO1, FOXK1, CNOT8, CCNQ, KDM1B, GCSH, TSR2, HLCS, CASC3, SEPHS2, VPS52, WASF2, PACSIN2, SNX14, DNPH1, BUB3, NID1, ACTR2, RTL8A, MLEC, VAV2, GSPT1, CKS1B, SDC2, IREB2, RERE, PRORP, GLS, ATP6AP2, NDUFB7, TMEM248, SEPTIN9, DZIP1, TP53, GTF2H5, ATMIN, CRKL, ROCK2, TADA3, ATP6V1E1, PPP1R14B, COA1, AKAP1, FIGNL1, CAPZA2, NEDD8, HNRNPLL, MRPL36, VPS35L, ADCY1, BEX1, RAB10, SFT2D1, GNB2, KDELR2, EIF3E, MBNL3, AEN, MOB1A, PERP, H2AX, KMT2A, NCAPH2, SCAMP3, TMOD3, OTUB1, IQSEC1, PROSER1, FAM216A, WIPF2, FLAD1, HNRNPU, C1orf122, RAB34, RAB5A, PSIP1, CRAMP1, TAF4, DRAP1, PSMB1, OSBPL2, HMGCS1, KMT2E, ABCB10, FBXO7, CD81, FSTL1, ZMYND19, TOR3A, TBX18, RNF10, TMEM109, DHTKD1, ZDBF2, NFYA, GJA1, UCHL5, CHLSN, MTDH, ATP5F1C, EPHX1, FAM89A, NDUFB9, PGRMC1, UBQLN4, PABIR2, BCL7C, SPECC1L, RUVBL1, SFT2D2, AMMECR1, ATP1B3, RAPGEF1, SNRNP40, SRP54, PPP1R7, MRGBP, BMPR2, MAP3K10, BRD7, MED13L, EN2, KREMEN1, GNE, OXA1L, EPB41, HTATSF1, NEK7, WSB1, SNX17, ZYX, EPS15, HOXB6, TRMT1L, MZT2B, ZNF711, CHTOP, APBB1, CC2D1B, TAB1, GTF2F2, SEPTIN7, TIMM44, ENOPH1, UBE2Z, KLF6, MGRN1, COX6C, PPAN, ETNK1, UBQLN2, YTHDF2, SHMT1, PLRG1, PEF1, RFC3, PHF2, NUP43, KHDRBS1, PGM1, GNPAT, DIRAS1, CCT7, SETD1B, STXBP3, BTF3L4, BRCA1, RAC1, UBE2N, TOMM6, PCNX1, ECHDC1, ZFP36L2, SCAMP2, GID8, GGPS1, USP11, GSK3B, ZNF512, PDK3, ZBTB18, GNA12, RBM10, BCOR, PIGM, GTF3C6, UQCRC2, MRPL3, COA6, ARRDC4, ARAP1, ZNF592, MRPS25, DPYSL5, MECP2, LDHA, ARHGAP19, HDDC2, PPP2R5A, KANSL2, NDUFA5, MTAP, COIL, LAGE3, ZBTB10, POLR3H, FAM3A, INTS14, VTI1B, PFKFB3, MT-ATP6, RNPS1, EGLN1, NSMCE1, TBCE, CEP290, KHNYN, PCMTD2, RPL7A, MRFAP1, CDC42EP1, RPS27A, TELO2, ATXN7L3B, TCAF1, SSBP4, DCTN5, XRN2, PHF3, FARP1, FUS, MYO6, PRKCA, LYRM2, RPF1, FARP2, LSM8, NTMT1, VEGFA, OCIAD1, TFG, RAF1, SCAF8, GTPBP3, ZBTB44, CLK3, TRIAP1, ACTMAP, B3GALNT2, ELOB, DHX15, DHCR7, RNF126, ABCA3, MGA, OTULINL, MRI1, C1orf198, RC3H2, SLC25A46, EIF3CL, ASNS, ATP5PD, KIAA0319L, ARHGEF2, PDIA4, RBBP7, MDN1, GRINA, ARPC5, RNASEH2B, GTF2H3, PITHD1, HMGN1, PRKACA, MXRA7, PDHA1, B4GALT2, CTTN, QSER1, IARS1, GUCD1, ZMIZ2, DARS2, SERF2, TOP1, TXN2, NEFL, NPDC1, MRPL28, UBE2I, KLHL23, RPF2, XIAP, ADI1, RPL9, BBX, PEX26, HNRNPH1, SRRM1, FBL, PMM2, TNIP1, HNRNPA3, ZDHHC5, RPS3, IFRD1, JAGN1, EXOSC8, FOXK2, LSS, UBE2D3, AHNAK, TJP1, FAAP100, PHACTR4, EXOC8, MTPAP, MSI2, SRSF2, GOLGB1, CKAP4, NDUFA10, SELENOF, RALGDS, ATP5F1E, TMED3, ATR, SLC71A1, DCAF12, ZBTB33, PRPF4, SNAP29, PPP1CA, KATNB1, ITSN1, PIP4K2A, SMC6, KLHL8, MTG2, DESI2, CLTA, MTHFD1, PDXK, PHPT1, BAG5, DSTN, POGLUT3, EEF1D, SPG11, ACBD6, RAVER1, EEF1A2, CAPZA1, USP10, TMED10, SRPRB, ZDHHC16, SRSF6, EIF1, ABCF1, SEC63, AGPAT1, HAUS4, CDKN1A, UFM1, KIF5C, TBC1D16, PPP1CB, TTC7B, COPRS, PDIA6, RTN3, RFC5, ISYNA1, FBRSL1, SERPINB6, DEPDC1, SMARCC2, LGALS3BP, PRDX5, RBM25, ARF1, PAXX, MT-ND1, NDUFC2, TSR3, RNF187, FURIN, COQ7, NAE1, PITX1, ADCY9, EIF3H, PSMB4, PTK2, VTA1, FKBP3, TMCO1, DDX6, AP2A2, PAIP2, FAABTP, FLOT2, RAD18, CDC27, NF1, TDP1, RAD51C, SSR2, RPAP1, SLC12A2, NUFIP2, URGCP, MRPL11, RDH11, NAA25, SSRP1, UBE2T, NLN, FAM199X, ZNF451, CCDC88A, ANKLE2, PRRC2C, COX7A2, PLBD2, ERAL1, CFAP298, LRP8, DYNLL2, ICE1, GORASP2, HINT1, USP39, GRSF1, OAZ1, GOLM2, CHD6, OSTC, CARS1, LOC102724594, PAICS, CIAPIN1, IQCB1, MNX1, HSD17B12, TALDO1, PSMD11, COA3, PSMA5, BCS1L, TEAD1, AARS1, EIF3B, SRP19, ALDOA, NIFK, CDK16, PGAP6, DARS1, MDH2, PRPSAP2, XPC, COA4, JUN, MAPK1, WBP2, RANBP1, GRPEL1, CDV3, RCN2, MAPKAP1, NUF2, BOLA2B, COTL1, UFC1, DLD, CPVL, PARP1, CLTB, ZYG11B, ARID1A, CASP2, FBXO11, SEPTIN11, MAPK9, GDI1, PKN3, HS6ST1, SCML1, GLE1, ZDHHC20, CKB, PPP4R3B, ZDHHC9, CENPW, FBXO3, AP5B1, CHMP2B, DCAF8, FARSB, ARHGEF6, UBA1, CCNB2, LRP11, MON1B, LEPR, IDS, ANP32B, COX4I1, CIC, WDR75, PPP6R3, CLTC, ABCE1, RPS13, KLC2, COPB1, CDK5RAP3, PFKP, SESN3, SRSF5, CAPRIN1, STK39, GATD3, YARS1, XPO5, PARP6, RNF213, FAAP20, COPS2, NCS1, SRP72, EXOC2, NME2, ZNF609, TIMM10, SALL2, DESI1, PPP1R26, SDHC, STK11, SLC46A1, VHL, CCT4, OGT, LPGAT1, RCN1, LDLR, PSAT1, TCTN3, PDS5B, PSMG1, DCAF11, ATP6AP1, CORO1C, KRTCAP2, ACIN1, RAE1, NDUFB3, NDUFV1, HDGFL2, ASCC2, ZNF598, PPIE, LTAP1, WTAP, UBFD1, GON4L, CARHSP1, PSPC1, JMJD6, TRIM11, TMEM14C, CDCA8, SURF6, RPS2, EEF1E1, NAA10, GPC4, PIK3R3, METAP2, NBN, UFL1, ZC3HAV1, C2CD5, TPRN, RIOX2, RIOK1, UBIAD1, NDUFA13, MARCKSL1, SNX19, TMEM250, MTSS2, QTRT2, KNOP1, RALGPS2, BASP1, PRPF6, EML4, NAA15, COL6A1, ATXN10, ARPC2, BCL2L13, EXOC4, RBBP6, PI4K2B, KPNA3, TERF2IP, DLX2, KANSL1, RAB11FIP3, RAB14, JMJD8, TXN, FAM8A1, HMOX2, AGFG1, NRCAM, RAB1A, INO80E, GALNT2, SLC39A10, PRMT6, FDPS, CDK2AP1, COL18A1, HUWE1, FLYWCH1, RNF8, PRR11, POLR2G, PUM3, REPS1, PPP2CA, PLXNA3, AURKA, MGAT5, PRRC1, SLC35F5, SOAT1, SHISA5, NUDT19, NME1-NME2, ACAT2, GOSR1, GATD1, XPOT, COPE, WDR12, SIPA1L2, NPM1, GAR1, DR1, UBL7, SRSF11, CIRBP, CSNK1A1, IDH1, OLA1, SAT1, MKLN1, PTPN14, TCF25, NOB1, EFHD2, AKAP13, CYB5R4, CDC73, ARF5, MORF4L2, B4GAT1, PAQR4, CREBZF, HMGN2, SNRPE, TM2D3, AGPAT3, NACC1, SP1, DYNLL1, NACA, GUK1, ZMYND8, SMC5, UXT, CRELD2, MZT2A, CDC123, POLR3D, PIGW, FIP1L1, SUGP2, SH3GLB1, TRRAP, PSMD13, FAM234A, SNRPA, RTCA, HNRNPK, LONRF2, YWHAH, MEN1, UCP2, MBOAT2, SERBP1, ACAT1, CNN3, ZHX1, ZC3H13, ZNF687, TTF2, CLIC4, EXOSC6, MICOS10, UQCR11, UBE2J1, MRPL4, LARP4B, CHAMP1, TMEM9, DENND5A, MAPKAPK5, APOBEC3C, C11orf58, AKAP17A, SUPT16H, PUF60, SGCB, NME3, WASF1, COMT, WNK1, KDM2A, AXIN1, LRP10, ATP5PB, SCYL1, CLASP1, ZKSCAN1, GLUL, RPL23A, QKI, PUDP, BFAR, BTBD2, EIF3J, DCTPP1, NCKAP1, TCOF1, SNX6, DBNDD2, NELFA, TSPYL1, ELAVL1, TMEM65, SFPQ, DYRK1A, IPO4, UBALD2, MTA1, CDCA4, PMF1, FAM133B, UBE2G2, NEO1, TBL3, HIPK2, MIF, STK26, ZNF428, PKD1, TUBB2B, ADRM1, DDX17, KRR1, ACTB, FZD3, PABPN1, MYEF2, MRPL42, EXT2, PRPF19, CEP78, JAG2, RPL12, ZNF768, GTF2I, MPP1, BYSL, STAMBP, STUB1, LCOR, NELFE, TTC28, ABR, ANOS1, TOMM70, VPS35, ILF2, RFLNB, HNRNPM, RPN1, NADK2, PPIG, LTA4H, ARPP19, RAB13, GLDC, ID4, ENAH, CLCC1, UBE2H, BIRC5, RSL24D1, ABHD2, DNM2, TMEM94, ZNF638, OSBP, ATP6V0A2, COPA, SUCLG1, UTP11, ENO1, GARS1, HBS1L, TSN, MPC2, JARID2, MRPL45, PPP2R5C, PRR14, TYSND1, DPF2, SCAF4, YRDC, FNBP1, NR2C2, SLC25A10, COL2A1, HMGN3, PPME1, MRPL52, MMS22L, EIF2S3, VKORC1L1, PARN, SRGAP2C, ASNSD1, GPD2, TPD52, PGRMC2, NDUFB1, UBE2D2, CDC7, COXFA4, AMOT, ARFGAP1, RPL32, FBXO21, MT-ND4, GART, SLC9D1, MAPK12, UBR3, RING1, DNTTIP1, AIFM1, RRP15, AMD1, ANAPC11, SELENON, CALM2, HSBP1, ZNF318, MRPL49, ZNF45, MRPS23, COPG1, PPP1R10, TUBGCP3, CHAF1B, CST3, PNPLA2, CHD1L, USP24, CENPV, UACA, ALDH18A1, CCNG1, PSMA2, NT5DC1, POLDIP2, EIF2AK4, NOMO3, NEDD1, MDH1, PGAM5, FCF1, SNRPF, PSME3IP1, TSPYL2, TRIM24, TSPAN6, HDHD5, CREBBP, GNB1, SLC30A9, DCUN1D5, SHCBP1, SMO, ACBD3, ITPR2, TCF19, CTBP1, ZNF263, E2F4, TSNAX, PDXP, UCKL1, RAD50, TTK, LIG3, KDM2B, AIDA, ANKHD1-EIF4EBP3, ABCC1, NUDCD2, CTNNAL1, TAF1, PREP, YTHDF1, SLC20A1, ACSL4, GNA13, HSP90AB1, KLHL12, MRPS15, CDC16, NARS2, MAGOH, NEK9, STIP1, NSMCE4A, FBXO5, NOP10, MRPS5, SYNJ2BP, PRMT2IP, MIEF1, LAMTOR1, COX5A, ATP11C, ARCN1, HSPA4L, RNF14, CHCHD2, BZW2, ZNF326, ZIC5, NUCB2, FBXL19, GRK2, CHD2, DNAJC7, METTL2B, CLK2, MTMR1, PIK3C2A, CARM1, SSR4, UBTD2, PRMT2, COPS8, IKBIP, ESYT2, FAM217B, ZNF512B, NDUFS1, THUMPD1, POLE3, KCTD5, PXDN, BROX, RBX1, PPM1G, ZBTB7A, AMPD2, PTBP3, RBM23, MAZ, TIMP3, PLCG1, GPBP1L1, BRI3BP, ANXA5, MRPL10, PHGDH, PGP, RHOT2, ZNF226, DDX1, JPT1, CNOT9, SRSF7, FKBP8, FYN, UBE2K, CFDP1, MFAP1, MRPS24, HIF1A, SARS2, UBE3A, USP36, ADCK2, USP22, UBL4A, SBNO1, PRPS1, UBE2E3, RDX, TRAFD1, RPS10, EP400, MYO9A, FBXW2, ATIC, LARS1, PPIL1, ZRANB2, MSN, MRPL55, SOD1, FBXO28, WEE1, CMSS1, CPNE3, TSC2, POLR2L, CCDC117, GRB10, DFFA, KHDC4, PTBP1, PIP5K1A, SMG8, FLOT1, POR, AATF, DIPK1B, GAPVD1, RBM4, AKAP8L, AGK, HADH, EHMT2, ISOC1, PDHX, MAP4K4, VMA21, PI4K2A, AGPAT2, POLR3C, RSF1, MAPK1IP1L, UBE2B, HACD2, MYO18A, RBM8A, BPTF, CARS2, EGR3, SDHB, ZC3H14, CELF2, LSM12, SH2B1, AKIRIN2, CHD7, SNU13, PHF14, VPS72, TERF1, THOC3, TAF6, INTS13, RAB11B, BAZ1A, SMIM30, LRRC41, VPS39, MSL1, ZMYM3, ASF1B, CD99L2, SLC25A24, PSMA4, WDR90, SERINC3, DNAJC5, FNIP2, CFL1, CD276, RBM14, NARF, INSIG1, POGK, MT-ND5, NDUFA11, POLA2, TOR1AIP2, RMI2, SUDS3, PPFIA1, RELA, RYK, NETO2, TRAP1, PEX19, ORC2, AMFR, ATP6V0C, SUPT20H, CORO1B, NEMF, CLIC1, MT-CO1, DPYSL3, MAT2B, MAP3K21, TMEM129, WDR33, NUP133, CGGBP1, YEATS4, PPIL4, PRMT5, RARS1, TMEM43, PLK1, ZCCHC17, CADM1, MT-CO3, SPINDOC, WLS, CBX3, MCC, SATB2, HMGN4, RPL39, STK40, IVNS1ABP, PPP4R3A, ANP32A, NME4, MARK2, UBAC1, NDUFA1, BRD1, MTMR4, MRPS33, ABCB7, FADD, CHMP5, MT-CYB, CYFIP2, PUS1, IPO13, VPS4A, C6orf62, SOCS7, MTX1, EP300, ABL2, ATM, UTP25, PRPF40A, NUDT3, PDLIM5, PAGR1, MPST, BRPF3, BAHCC1, CNIH4, XRCC6, UTP18, CIP2A, TUBA1C, NUP54, UBE4B, RPL36A, PRMT3, DERL1, TFCP2, VPS26B, TUT4, ACSS1, PYGL, MRPL23, BRMS1L, STIM1, MT-ND4L, MAFG, ORC6, NDUFA6, MICU2, EEF1A1, PAK1, BSDC1, DEAF1, MAPK3, CDC40, CCDC86, LAMA5, MMAB, SCIN, THOC6, PQBP1, HRAS, ROBO1, AP3D1, MRPS35, UQCR10, MRPS12, SDE2, RTRAF, THAP12, GMPR2, CHTF8, CSTF1, PSMD8, LRP5, FOXO3, IDH3A, POLD2, TUBGCP4, C1orf35, EIF3C, GTF2A1, WDR1, CD99, NAP1L4, SEC31A, NSD1, RPS17, CWC15, PIGQ, PRCC, PITRM1, ATP1A3, MAP7D2, CERS6, MAD2L1, TRIM65, NFX1, DENND11, DIS3L, SETD1A, NCOR2, FRAT2, YIF1B, SCMH1, UBN1, CHCHD3, SORBS3, HAUS1, TSC22D1, ATL2, NUP160, COX5B, GNAQ, CKS2, CAPZB, SPG21, AKIRIN1, MT-ND3, TMX1, NME1, CA2, AASDHPPT, ETFA, NONO, PSMA6, KCTD3, NDUFS3, DRG1, ATPAF1, G6PD, YLPM1, SMIM26, ZC3H7A, RUSF1, TICRR, LTV1, NTHL1, SAMM50, UTP14A, SATB1, KNL1, TTF1, GMNN, SQLE, SLC6A8, BRIP1, RFC2, MINDY2, IDI1, CHTF18, SMARCA2, AK2, WARS1, ATF4, SLC25A36, ACADSB, BLTP3A, STMP1, TENT4A, MEPCE, TCEA1, AKR1A1, ELOC, ANKRD17, API5, USP34, PHC2, DTL, SKIC8, CDIPT, ALCAM, NDUFB10, PKN1, PFKL, RSL1D1, PRPF38B, BLVRA, MDK, ARID1B, FN3KRP, ATP5PO, CEP20, OCRL, JPT2, ATP5F1D, STC2, TACO1, DIDO1, NACC2, DDX39B, CELF1, RFWD3, CCNI, MED14, MRPL2, ME1, PHKG2, CCNE1, RBSN, NDUFS6, THADA, RAN, AIP, ANKRD26, RAB11A, SSBP1, ALG8, PAN2, AKT1, COL14A1, CKAP2, UQCRB, GJC1, CRNKL1, PPP1R14C, MAGT1, FMR1, NASP, UBR2, SHISA2, BTG1, INAFM2, MYOM2, HYCC1, SMG1, MYCBP, SUMF2, PSME4, ECPAS, SLAIN1, SDCBP, RPS27L, PPP2R5E, SRSF9, CD59, TAF9B, HK2, PYCR2, TAOK2, ADH5, PSMD10, GGNBP2, PNMA2, FARSA, DBI, UBE2C, TRAF7, POU2F1, DAB2IP, DNAJC6, SAP18, MARCHF7, MED10, POLR3K, HPRT1, RBL2, PHACTR2, HAUS7, TMEM59, STMN1, FBRS, CD151, PLEC, POLA1, BIRC6, SLC39A9, MT-ATP8, NPTX2, AGL, YIF1A, NUP107, DDX54, ARHGAP21, PPIH, LTBP1, PHF6, CCP110, HSPH1, NCOR1, BCAP31, SF1, NFIB, SMG9, PIAS1, RPUSD3, H2AZ2, PPP6C, RBMS1, RTL8C, ACTR3, SRPK2, PTPN9, R3HDM2, PRR13, SRRM2, PPP4C, NTPCR, EXOSC2, CALCOCO2, PSMB5, NPRL3, NDUFS8, BRCC3, PTPN13, TAF2, TUBA1A, MCRIP1, CEBPE, SART3, CDCA7, CENPE, SARNP, KIF26A, RNF41, NUMA1, RBMX2, MAP2K3, HEATR1, CDC5L, DPYSL2, HMGB3, CETN2, TMUB1, RBBP4, RWDD1, LSM14B, PTGES3, TPM3, PPP1R12A, ELF4, EIF3G, SLC1A4, FASTKD4, SMAD3, PNISR, DNAJA3, NUDC, MYO1B, HOOK3, FAM50A, SSBP3, NDUFB4, EIF2AK1, HNRNPL, MPHOSPH9, NADK, STX16, MINDY3, METTL3, DOCK7, CISD2, TMED8, SRI, KDM1A, POLR1A, TATDN2, IRAK1, CCDC85B, SIVA1, EGR1, STX7, METAP1, NCAPG, ZPR1, ASS1, IST1, UMPS, SETD7, FANCD2, TAF1D, GDI2, SPTBN2, TARBP1, GTF3A, TBC1D10B, PCCB, ERO1A, DDX10, SF3A3, TRAPPC10, CBX1, METTL16, IQGAP1, CD2BP2, DEK, FH, KEAP1, ASPM, NUDT4, ANKRD13B, PTMA, CMAS, PIM3, TTC19, ECI1, EI24, DHX36, PTP4A1, TRIM33, LMNA, IFNAR1, STMN3, GEMIN5, ATXN2, SYPL1, HSP90AA1, SMARCA1, TOX4, FNBP4, RAD23B, SIGMAR1, SETD3, EIF4G2, SNRPC, GOPC, ADD1, NOL10, SEC23A, HCFC1, FAM174C, LMO4, CCDC43, CLIP1, EIF4EBP1, CREB3L2, NANS, NET1, ARPIN, DCAF13, RPS15A, PAFAH1B2, SLC25A23, MRPS34, CPT2, SLC39A1, MPHOSPH8, SNW1, NIPSNAP2, MELK, SPAG9, SLIRP, SEPTIN8, SLC35E2B, HDAC2, RNGTT, CCDC59, CYRIB, DAP3, FAM168A, RIF1, UQCRH, FBXO17, IGFBP2, ITM2B, PPIA, SETD5, TMEM97, VBP1, MOB4, NFATC3, TUB, VDAC3, TRIM27, YWHAQ, SELENOI, SBDS, INF2, PCMT1, JAK1, EPS15L1, KBTBD6, RBM34, NDUFAB1, UBC, EPRS1, LMF2, AIMP2, VPS51, VPS13D, PSMA1, TJP2, NRARP, TIMM50, SMAP2, MED28, PCYT2, TTYH3, SLC31A1, RPS3A, GTPBP2, GPM6B, GAS6, ALDH1B1, ASH2L, POLR1C, CNOT11, ANKS6, DYNLT1, TNRC6A, DLG3, SLC37A4, SET, GFPT1, C6orf89, CCND1, FEM1B, RNH1, RALGAPA1, DYNC2H1, ELK1, DPH1, SMS, EBP, METTL2A, EIF4H, ORC3, CCNB1IP1, SPPL3, FBXO9, HNRNPUL1, SCAMP4, GNAS, TM9SF1, VAPB, NFYC, FAM20B, WDR43, PINK1, CUL4A, APPBP2, CCNK, IGFBP5, IGSF3, MMUT, NSL1, BRMS1, POLR1D, OGFR, ATF3, POLR2A, CAPN15, SLC3A2, MDC1, CLPB, TIAM1, DDX18, SPTLC1, SRPK1, TUFM, ZNF629, BIVM, DHPS, ACAP3, FKBP10, SDR39U1, RNASEH2A, PGM2, CPSF3, SREBF2, EIF2D, TIMM17B, CDH4, EIF2B3, DNAJA2, UBR7, MPI, PIP4K2B, SMIM13, PKMYT1, INPPL1, SART1, POLR1F, RPLP2, THUMPD3, MAPKAPK2, HECTD4, CENPX, KAT2A, SYAP1, CACYBP, DYNC1I2, LTBP3, CTDSPL2, FUCA2, YY1AP1, PRDX2, PEBP1, RNF130, TAF10, RNF20, MRM2, SRSF8, GLCE, DCAF6, ZNG1A, ARL2, MARK3, EMD, PRDX4, PDPK1, NSUN2, SMU1, HAGH, HPS4, KNTC1, ATRX, TARS3, NDFIP1, PFDN4, CHCHD10, MEAF6, FGFRL1, YWHAZ, PSMA7, PPA2, PSMC1, LAPTM4A, POMK, THAP4, STARD7, DHX9, SCFD1, SPOP, UTRN, SIRT2, CLNS1A, SF3A2, WDR77, APEX1, CEP170B, TARDBP, LAMA4, SLC29A1, GTPBP1, SETDB1, NUP153, H3-3A, AKAP11, NCAPD3, MT1X, MTR, LAMTOR4, RPRD2, HAX1, GABARAPL2, TMEM170B, TRMT5, DKC1, RAB22A, FOXF2, USP1, SLC16A10, RAB21, NDUFA8, BCR, ALDH5A1, CTR9, EZR, NGDN, EIF2AK2, PABPC1, ZNF518A, RAB6A, PBX1, FBXO22, PRKAR1A, MAPK8IP2, NDUFS5, EIF3F, POGZ, HMG20B, MIS18A, LSM7, PFDN2, ALKBH5, MLST8, GDE1, CCND3, TLK2, TLE3, COX8A, BMP7, TMEM132E, BOD1, RPS6KB1, EDEM1, KIF22, NENF, CTSZ, SERPINH1, ARFIP2, MXD4, PLP2, PSMB2, SLFN11, NSRP1, MT2A, ODF2, NPIPA1, AK3, ASAP1, MTA2, NUP98, HELZ, CHD8, MARVELD1, MTHFD2, BEX3, MTF2, MT-ND6, SEC13, TRIM44, PRKAR2B, COPS4, RGS16, NKAP, LYRM7, MCM3, XRCC1, GUF1, LSM2, SKP1
Column: mmc14.xlsx-Table_S13-DEGs_in_NaAsO2_cells-Unnamed_9

Paper: PMC8642831 (part 7 of 8)
